Paper: PMC11039712
Source: Rummagene, which extracts columns of genes from supplementary tables. Genes are given as human symbols even where the study used another organism, and not in the table's order.

Column: 41420_2024_Article_1948.nxml-Table_1-Gene
Genes (10): MRPL39, AKR1A1, OTUB1, TFB1M, TIMM13, NDUFS3, HMGCS2, SLC25A11, PSMA7, ACADL
